Paper: PMC12360425
Gene lists read by software from the paper's tables and supplementary files (Rummagene). Names were converted to human gene symbols, whatever the organism studied; row order is not kept.

Column: v1.xml-Table_2-Entrez_genesymbol
Genes (20): NPPB, CILP2, CLIC2, THBS2, APLP1, IL12B, GSN, EGFR, TNFRSF1B, ADAMTSL2, IL23A, CCN1, CD14, TNFRSF11B, MAFG, PROC, DEFB4A, GDF15, CLSTN3, PTPRS
